Paper: PMC12369955
Gene lists read by software from the paper's tables and supplementary files (Rummagene). Names were converted to human gene symbols, whatever the organism studied; row order is not kept.

Column: rccm.202501-0159OCS1.docx-0-Protein_name
Genes (81): EFHD2, CAT, DPYSL5, GAPDH, CD248, STXBP4, GPI, PRR23B, F13A1, S100A8, PRDX6, TPI1, YWHAE, ACSM4, ATRN, PPIA, PRIM2, TMEM200C, ALS2, NFKB2, AMY1C, ANXA3, KRT13, KRT78, ANPEP, DRD2, PFN1, KMT2B, PAM, AMY1B, LCP1, KRT10, CRNN, IDH1, FLNA, B2M, ITGB2, ACTN1, PGLYRP1, KRT14, ENO1, P4HB, LSP1, ORM1, TKT, PLEKHG1, MMP8, VCAN, VPS13D, TGM3, ARHGDIB, S100A9, TRIM7, AMY1A, SACK1C, PRH2, TXN, SLC6A5, MSN, ELANE, EPX, SMG6, IQGAP1, PLIN5, ITGAM, AXIN1, MSLN, PLS1, S100A12, STOM, HSPB1, LDHA, SFTPB, PLBD1, CDA, LYZ, MROH1, MYH9, CLIC6, SPG11, SIN3B

Column: rccm.202501-0159OCS1.docx-1-Protein_name
Genes (97): CAT, MYH9, DRD2, PFN1, AXIN1, CRNN, KIF20B, SLC6A5, ALS2, HMGB2, FCGR3B, MALRD1, SOD3, ATP5F1B, TMEM200C, PAM, TGM3, IDH1, ITGB2, TRIM7, MPO, KLK1, SPG11, S100A9, ACTR2, CALR, VPS13D, ORM1, KRT14, MGAM, KMT2B, STXBP4, GPI, MYDGF, MMP8, NFKB2, AMY1A, PAXX, VN1R2, SIN3B, ANPEP, FLNA, CLIC6, PPIA, ANXA4, COL10A1, HDAC6, PLS1, EFHD2, APEH, STOM, LYZ, CD248, B2M, CST5, AMY1C, PLIN5, SACK1C, KRT10, CDA, SFTPB, VCAN, LACRT, TPI1, PGLYRP1, KRT13, ANXA3, DPYSL5, MROH1, HSPB1, ASAH1, KRT78, RP2, AMY1B, LCP1, EXOC8, PRH2, ACTN1, TKT, ACSM4, S100A12, ENO1, RETN, SMG6, PRR23B, FRS3, ARHGDIB, F13A1, S100A6, IQGAP1, ELANE, S100A8, TXN, LSP1, PLBD1, ITGAM, LDHA
